Gene lists read by software from the paper's tables and supplementary files (Rummagene). Names were converted to human gene symbols, whatever the organism studied; row order is not kept.

Genes (12): ARMC10, CA2, CAMP, CXCL1, CXCL2, GLG1, HBA1, HBB, MMP3, PGLYRP1, SLC4A1, UPP1
Column: proteomes-10-00007.nxml--Protein_Abundance_per_Phenotype
Caption: more abundant in the secretome of both immune phenotypes after stimulation (Figure 4 and **Table 2**)  Human orthologue gene names of differentially abundant proteins after PWM stimulation in PBMC secretome of bovine immune phenotypes. Differential proteins (ratio ≥ 2) in secretomes after in vitro PWM stimulation of PBMC from control (n = 1) and ID cows (n = 1). In the secretome of control lymphocytes (white header and light blue header), 38 proteins were differentially more abundant after PWM compared to the secretome of unstimulated cells. In the secretome of ID cows (blue header and light blue header), 47 proteins were differentially more abundant after in vitro stimulation. Thereof, 16 proteins were identified in both control and ID lymphocytes (light blue header). Proteins that are referred to in the text are in boldRPS7RPL18RPL6RPL30RPL7AMVPHNRNPRSYNCRIPARPC3SULT1A1HNRNPA3RPL14CORO7RPS10MACROH2A1

Genes (28): ASNS, CACYBP, CBS, DHX30, EIF2S2, FDPS, G3BP1, G3BP2, GBP1, GBP4, GBP6, HERC6, ISG15, MCM2, MCM4, MCM5, MTHFD1L, MTHFD2, NUB1, PABPC4, PPA1, PSAT1, PYCR1, RPL37A, RPS10, TNFRSF4, UHRF1, WARS1
Column: proteomes-10-00007.nxml--Up_in_Controls

Genes (6): EIF4G1, IL1RN, LCN2, LYZ, MMP1, SSB
Column: proteomes-10-00007.nxml--Up_in

Genes (15): AARS1, CTSB, EIF4A1, HNRNPM, NUCB1, PRMT1, RPL18A, RPL27, RPL3, RPL5, RPS5, RPS8, RPS9, SF3B1, XDH
Column: proteomes-10-00007.nxml--Up_in_1

Genes (12): ARPC3, CORO7, HNRNPA3, HNRNPR, MACROH2A1, MVP, RPL14, RPL30, RPS10, RPS7, SULT1A1, SYNCRIP
Column: proteomes-10-00007.nxml--Unnamed_4

Genes (29): BSG, CARS1, CCDC47, DDX21, EIF5, FAS, GMPS, GNE, GTPBP1, HLA-E, HPF1, HSPH1, IPO4, LRPPRC, MTHFD1, NAT10, NOP2, PPID, RFC4, RFC5, RPL15, RPL3, RPL35, SEMA4A, STX11, TFRC, TMEM87A, TSR1, UTP3
Column: proteomes-10-00007.nxml--Unnamed_5

Genes (28): ABCE1, ABCF1, AHSA1, ALDH18A1, ATAD3A, CD44, DDX3X, EIF4A1, GPR183, GSPT1, HAT1, HLA-E, HSPD1, IPO5, IPO7, JAML, KTN1, MGAT2, NMT1, PHGDH, PMPCB, RPL8, RPS23, RPS27, RPS8, SWAP70, TF, YARS1
Column: proteomes-10-00007.nxml--Unnamed_6

Genes (13): GBP1, GZMA, ICAM1, IDO1, INHBA, LTF, NOS2, NUCB2, PPA1, PTX3, SDS, TGM2, WARS1
Column: proteomes-10-00007.nxml--Up_in_Controls_and_Immune_Deviant_Cows

Paper: PMC8883952
